Paper: PMC11086197
Gene lists read by software from the paper's tables and supplementary files (Rummagene). Names were converted to human gene symbols, whatever the organism studied; row order is not kept.

Column: bmjopen-2023-081941.draft_revisions.pdf-62-Unnamed_0
Genes (6): RPS24, RPS29, RPS25, RPS27, RPS26, RPS28

Column: bmjopen-2023-081941.draft_revisions.pdf-165-S10_S11
Genes (8): RPS16, RPS19, RPS15, RPS20, RPS21, RPS18, RPS13, RPS17
